Paper: PMC8042271 (part 1 of 8)
Source: Rummagene, which extracts columns of genes from supplementary tables. Genes are given as human symbols even where the study used another organism, and not in the table's order.

Column: Table_1.xlsx-SPP1_Mac_IPFvSSC-Unnamed_0
Caption: Click here for additional data file
Genes (1892): A2M AAMDC AASDHPPT ABCC3 ABCC5 ABCD4 ABCE1 ABCG1 ABCG2 ABHD12 ABHD13 ABHD14B ABHD3 ABI3 ABR ABRACL ABTB1 ACE ACER3 ACLY ACO1 ACOT7 ACP2 ACSL1 ACSL3 ACSL4 ACSL5 ACTB ACTG1 ACTL6A ACTR10 ACTR1B ACTR2 ACTR3 ACYP2 ADAM17 ADAMDEC1 ADCK2 ADCY3 ADGRE2 ADIPOR2 AFTPH AGFG1 AGO2 AGRP AGTPBP1 AHCTF1 AHCY AHI1 AHNAK AIF1 AIFM2 AIMP1 AK6 AKAP13 AKAP9 AKIP1 AKIRIN1 AKNA AKR1B1 AKT1 ALDH1A1 ALDH2 ALDH3B1 ALDOA ALG13 ALG5 ALKBH7 ALOX15B ALOX5AP ANAPC10 ANGPTL4 ANKH ANKLE2 ANKRD28 ANPEP ANXA1 ANXA5 ANXA6 AOAH AP1G1 AP2A2 AP2S1 APBB1IP APH1A APIP APMAP APOBEC3C APOBR APOC1 APOE APOL2 AQP9 AQR ARF4 ARF6 ARFGEF1 ARFGEF2 ARFIP1 ARGLU1 ARHGAP10 ARHGEF10L ARID5A ARID5B ARL1 ARL16 ARL4C ARL5B ARL6IP1 ARL8B ARPC5 ARPIN ARRDC2 ARSD ASB8 ASGR1 ASH1L ASL ASPH ATF6B ATG101 ATG5 ATOSB ATP11B ATP13A3 ATP2A2 ATP2B1 ATP2B4 ATP5MF ATP5MJ ATP6V0D1 ATP6V0D2 ATP6V0E2 ATP6V1D ATP6V1G1 ATXN1 B3GALT4 B3GALT6 B3GNT5 B4GALT5 BACH1 BAG1 BAG3 BAZ1A BBIP1 BCAS2 BCCIP BCL10 BCL2A1 BCL2L1 BCL6 BCLAF1 BDH2 BHLHE40 BIRC2 BIRC6 BLOC1S1 BLOC1S4 BLTP3B BLVRB BNIP2 BNIP3 BPNT2 BRAF BRCC3 BRI3 BTF3L4 BTG1 BTG2 BTG3 BTK BTN3A2 BZW1 C11orf71 C12orf57 C12orf76 C15orf61 C18orf21 C1D C1GALT1 C1GALT1C1 C1QA C1QB C1QC C1orf52 C1orf54 C2 C5AR1 C5AR2 C9orf72 CA2 CACNA2D4 CACYBP CALCOCO1 CALHM2 CALHM6 CAMK1D CAMTA1 CANX CAPG CAPN2 CAPZA2 CARD19 CASP1 CASP4 CASP7 CATSPER1 CAVIN3 CBLB CBR1 CCDC167 CCDC186 CCDC85B CCL2 CCL20 CCL23 CCL3 CCL3L1 CCL4 CCL4L2 CCL7 CCNB1IP1 CCNC CCNH CCNK CCNQ CCNT1 CCPG1 CCR1 CCRL2 CD163 CD164 CD276 CD300E CD37 CD4 CD40 CD47 CD48 CD52 CD55 CD58 CD59 CD72 CD74 CD81 CD83 CD84 CD93 CD99 CDA CDC26 CDC27 CDC42BPB CDC42EP3 CDC50A CDIPT CDK6 CDKN1A CEBPB CEBPD CELF2 CERS2 CES1 CFAP36 CFD CFLAR CFP CH25H CHCHD6 CHD1 CHI3L1 CHIC2 CHKA CHMP1B CHMP2A CHMP5 CHORDC1 CHRAC1 CHST12 CHSY1 CHTF8 CHURC1 CIITA CIRSR CISD1 CITED2 CKAP4 CKS2 CLDN23 CLDN7 CLDND1 CLEC12A CLEC4A CLEC4E CLEC5A CLEC7A CLIC1 CLIC2 CLK1 CLMN CLU CMKLR1 CMPK2 CMTM3 CMTM6 CNIH4 CNRIP1 COL8A2 COMMD10 COMMD7 COMMD8 COP1 COPB1 COPE COPRS COPZ1 COQ10B CORO1A COX16 COX17 COX6B1 CPD CPEB4 CPM CPNE2 CPSF2 CPVL CRADD CREB5 CREBL2 CREBRF CRELD2 CREM CRIP1 CRIPT CRTAP CRYBG1 CRYL1 CSF1R CSGALNACT2 CSNK1A1 CSRNP1 CSTF3 CTDSP2 CTSH CTSK CTSL CTSO CTSZ CTTNBP2NL CUL3 CXCL1 CXCL2 CXCL3 CXCL5 CXCL8 CXCR4 CXXC5 CYB5B CYB5R1 CYB5R4 CYBA CYBRD1 CYCS CYP1B1 CYRIB CYTH1 CYTIP DAB2 DALRD3 DAZAP2 DBF4 DCAF13 DCAF8 DCP2 DCPH1 DCTN2 DDIT3 DDIT4 DDX39A DDX3Y DDX5 DDX60 DDX60L DEFB1 DENND5A DENR DERL2 DEXI DGCR6L DGLUCY DHRS4 DHRS4L2 DHRS7B DHX15 DHX9 DICER1 DIPK2A DIS3 DMAC2 DMXL2 DNAAF9 DNAJA1 DNAJB1 DNAJB11 DNAJB14 DNAJB6 DNAJC1 DNAJC3 DNAJC4 DNAJC5B DNAJC7 DNAJC8 DNASE1L1 DNASE2 DNASE2B DNM2 DNTTIP2 DOCK10 DOK1 DOK3 DOP1B DPEP2 DPH3 DPM1 DPYD DPYSL2 DSE DTD1 DTYMK DUSP2 DUSP4 DUSP5 DUSP6 DYRK1A DYRK4 EAF1 EBPL ECH1 ECHDC3 ECI2 ECM1 EDEM1 EDEM3 EEF1A1 EEF1AKMT2 EEF1B2 EEF1E1 EEF2 EEIG2 EGR1 EGR2 EHBP1L1 EHD1 EIF1AY EIF1B EIF2AK2 EIF2AK3 EIF2AK4 EIF2B2 EIF2D EIF2S1 EIF3D EIF3F EIF3H EIF3L EIF4A3 EIF4B EIF4E EIF4G2 EIF5 EIF6 ELAVL1 ELF1 ELK3 ELL ELOC ELP5 EMP1 EMP3 ENG ENO1 ENOSF1 ENTPD1 ENTR1 EPB41L2 EPHX1 EPS15 EPSTI1 ERAP1 ERAP2 ERBIN EREG ERGIC2 ERGIC3 ERH ERI1 ERO1A ERP44 ERRFI1 ETF1 ETFA ETFB ETHE1 ETNK1 ETS2 ETV3 EVA1B EVI2A EVL EXOSC3 EZR FABP3 FAIM FAM107B FAM234A FAM53B FAM89B FAM91A1 FAR1 FARP1 FBP1 FBXL5 FBXO11 FBXO25 FBXO34 FCGR1A FCGR2A FCGR2B FCHO2 FCHSD2 FCN1 FDPS FECH FERRY3 FGD2 FGL2 FHL3 FIG4 FILIP1L FKBP2 FKBP4 FKBP5 FLT1 FLVCR2 FN1 FNDC3A FNDC3B FOLR2 FOSB FOSL2 FOXN3 FOXO3 FOXP1 FPR1 FPR2 FPR3 FRAT2 FRMD4A FRMD4B FTH1 FUBP1 FUCA1 G0S2 G3BP2 GAA GABARAP GADD45A GADD45GIP1 GAL3ST4 GALM GALNS GANAB GAPDH GART GAS2L1 GAS2L3 GAS6 GBE1 GBGT1 GBP1 GBP2 GCA GCLC GCLM GDF15 GFOD1 GGA2 GGPS1 GIMAP1 GIMAP2 GIMAP4 GK GLB1 GLDN GLRX5 GLS GLYR1 GM2A GMFB GMPPA GMPR2 GNA15 GNAI3 GNAS GNGT2 GNPTAB GOLGB1 GOLT1B GON4L GON7 GOPC GOSR2 GPANK1 GPAT3 GPATCH2L GPBP1 GPCPD1 GPD2 GPNMB GPR137 GPR34 GPR65 GPRIN3 GPX3 GRAMD1A GRB2 GRHPR GRPEL1 GSDME GSN GSTK1 GSTO1 GTF2A2 GTF2B GTF2H1 GTF2H5 GTF2I H1-0 H1-2 H2AJ H2AZ1 H2AZ2 H3-3B H4C3 HAPSTR1 HAT1 HBEGF HCST HDAC2 HDDC3 HDIP1 HECA HERC5 HERPUD1 HES1 HHEX HIF1A HIGD1A HIGD2A HIKESHI HINT3 HIP1 HK2 HLA-A HLA-B HLA-DMA HLA-DMB HLA-DOA HLA-DPA1 HLA-DPB1 HLA-DQA1 HLA-DQA2 HLA-DQB1 HLA-DRA HLA-DRB1 HLA-DRB5 HLA-F HMGA1 HMGB3 HMOX1 HNRNPA2B1 HNRNPA3 HNRNPD HNRNPF HNRNPK HNRNPM HNRNPU HPF1 HPRT1 HPSE HRH2 HSD17B10 HSD17B12 HSDL2 HSP90AA1 HSP90B1 HSPA1A HSPA1B HSPA5 HSPA8 HSPBP1 HSPD1 HSPE1 HSPH1 HTRA1 HUS1 HVCN1 HYAL2 HYCC1 HYCC2 HYI HYOU1 ICAM2 ICE1 ICMT ID2 ID3 IDH1 IDH2 IDH3A IDI1 IDNK IER2 IER3 IER5 IFI27 IFI30 IFI35 IFI44 IFI44L IFI6 IFIH1 IFIT1 IFIT3 IFITM2 IFITM3 IFNAR2 IFNGR1 IFRD1 IGBP1 IGFBP7 IL10RA IL15 IL17RA IL18 IL1B IL1R1 IL1R2 IL1RAP IL1RN IL27RA IL2RG IL3RA IL6R IL6ST IL7R IMPA2 INHBA INIP INPP5D INSIG1 INSR INTS10 IPMK IQGAP2 IREB2 IRF1 IRF7 ISCU ISG15 ISG20 ITFG1 ITGA5 ITGA6 ITGB5 ITPRID2 ITPRIP IVD IVNS1ABP JADE1 JAGN1 JAML JARID2 JDP2 JKAMP JMJD1C JMJD6 JOSD1 JUND KAT6A KBTBD2 KCNE1 KCNE3 KCNJ5 KCNMA1 KCTD17 KCTD20 KDELR1 KDM6B KDSR KIAA0513 KIF13A KIF13B KIF5B KLF10 KLF13 KLF7 KLF9 KLHDC8B KLHL2 KLHL5 KLHL6 KMO KMT2A KNOP1 KRR1 KYNU LAGE3 LAMTOR3 LAP3 LAT2 LBR LCORL LDHA LDHB LDLRAD3 LEO1 LEPROT LEPROTL1 LETMD1 LGALS3 LGALS8 LGMN LILRA6 LILRB1 LILRB4 LILRB5 LIMD2 LIN7C LLPH LMAN1 LONP1 LPCAT1 LPL LPXN LRPAP1 LRRC25 LRRC41 LSM6 LSM7 LUM LXN LY6E LY86 LY96 LYN LYRM1 LYSET LYSMD3 LYZ MAFK MAGOH MAGOHB MAIP1 MALT1 MAN2A2 MANBAL MANF MAP2K1 MAP2K3 MAP3K1 MAP3K13 MAP3K2 MAP3K20 MAP3K3 MAP3K8 MAP4K4 MAPK14 MAPK1IP1L MAPK6 MAPKAPK2 MAPKAPK5 MAPRE1 MARVELD1 MATK MAVS MAX MCEMP1 MCL1 MCUB MCUR1 MDH2 MDM4 ME1 ME2 MED11 MED13 MED30 MED31 MEF2D MERTK METRNL METTL1 METTL9 MFSD6 MGAT4A MGAT4B MGMT MGST1 MICU2 MIDN MIF MIF4GD MIIP MIMS1 MIOS MIS18BP1 MITD1 MKLN1 MKNK2 MLX MLXIP MMADHC MMP14 MMP19 MMP2 MMP24OS MMP9 MNDA MOAP1 MOB1A MOB1B MOB2 MOB4 MORC3 MORF4L2 MPC2 MPEG1 MPHOSPH10 MPHOSPH6 MPLKIP MPND MPST MREG MRPL10 MRPL13 MRPL15 MRPL23 MRPL28 MRPL34 MRPL41 MRPL42 MRPL43 MRPL45 MRPL47 MRPL50 MRPL52 MRPL9 MRPS2 MRPS28 MSL3 MT-CYB MT-ND1 MT-ND3 MT-ND4L MT1E MT1F MT1G MT1X MT2A MTHFD1 MTHFD2L MTHFR MTLN MTSS1 MX1 MX2 MXD1 MXD4 MYC MYL12A MYL12B MYO1E MYO1G MYO5A MZT2A NAA15 NAA50 NABP1 NACA NADK NAF1 NAIP NAMPT NAP1L1 NAPA NAPRT NARF NBEAL1 NCF1 NCLN NCOA4 NCOA7 NCOR2 NDRG1 NDRG3 NDUFA10 NDUFA13 NDUFAF2 NDUFS2 NETO2 NF1 NFAM1 NFAT5 NFE2L1 NFE2L2 NFIC NFKB1 NFKBIB NFKBID NFKBIE NFKBIZ NGLY1 NHSL2 NIBAN2 NIPA2 NKAPD1 NKG7 NLRP3 NMB NME1 NME4 NME6 NOA1 NOB1 NOL8 NOP10 NOP53 NOSIP NPC2 NR1D2 NR1H3 NR4A1 NR4A2 NR4A3 NRAS NRIP1 NRIP3 NRP1 NSMAF NSMCE4A NT5C2 NT5C3A NT5C3B NTAN1 NUDT16 NUDT2 NUDT3 NUMB NUP58 NUP98 NUPR1 NUS1 OAS1 OAS2 OAS3 OASL OAT OGT OLR1 OPA1 ORAI3 ORC3 ORMDL2 OSBPL11 OSCAR OSGEP OSGIN2 OSM OSTC OSTF1 OSTM1 OTUD1 OXA1L OXSR1 P2RY1 P4HA1 PABPC4 PABPN1 PACSIN2 PAFAH1B1 PAFAH1B3 PAK1 PALLD PANK3 PAPOLA PARP1 PARP14 PARP9 PATL1 PCBD1 PCCB PCF11 PCID2 PCMT1 PCNA PCNP PCOLCE2 PCSK7 PCYOX1 PDCD10 PDCD6IP PDCL3 PDE12 PDGFC PDIA3 PDIA4 PDIA6 PDK4 PDLIM1 PDLIM4 PDLIM7 PEA15 PEBP1 PELI1 PELO PET100 PFDN2 PFDN6 PFN1 PGAM1 PGK1 PGRMC2 PGS1 PHACTR1 PHF1 PHF11 PHF20L1 PHKB PHKG1 PHLDA1 PHLDA2 PHPT1 PI4K2A PICALM PIGBOS1 PIK3AP1 PIK3CB PIK3IP1 PIK3R1 PIKFYVE PILRA PIM1 PIM3 PIN4 PINK1 PIP4P2 PJA2 PKD2L1 PKP2 PLAA PLAAT4 PLAC8 PLAU PLAUR PLD3 PLEK PLEKHA1 PLEKHO1 PLIN2 PLPP3 PLSCR1 PLTP PLXNA1 PLXND1 PMPCB PNP PNPLA4 PNPLA6 PNPLA8 PNPT1 PNRC2 POLK POLR1D POLR2K POLR2L POLR3H POLR3K POMP POR PPA2 PPARG PPDPF PPIC PPID PPIF PPIG PPIL3 PPIL4 PPIP5K2 PPP1CB PPP1R14B PPP1R15A PPP1R15B PPP1R2 PPP2CA PPP2R2A PPP3R1 PPP4C PPP4R3A PPP4R3B PPP6C PRADC1 PRCP PRDX3 PRDX5 PRKCB PRKCD PRKCH PRKX PRMT2 PRPF18 PRPF38A PRPS2 PRR13 PRXL2A PSEN2 PSMA1 PSMA2 PSMA3 PSMA4 PSMA6 PSMB10 PSMB3 PSMB6 PSMC4 PSMC6 PSMD11 PSMD12 PSMD14 PSMD6 PSME3IP1 PSTPIP1 PTGER2 PTGR1 PTGR3 PTGS2 PTK2B PTMS PTP4A1 PTP4A2 PTPN1 PTPN12 PTPN18 PTPRE PTRHD1 PURB PXDC1 PXK PXN PYGL PYM1 PYROXD1 PYURF QPCT QSOX1 QTMAN R3HCC1 R3HDM4 RAB10 RAB11A RAB13 RAB1A RAB21 RAB28 RAB5A RAB5IF RAB7B RAB8A RAB8B RACK1 RAD21 RAD23B RALA RALBP1 RALGAPA1 RAMAC RANBP1 RANBP2 RAP2C RARRES1 RASA2 RASAL2 RASSF4 RASSF5 RB1 RBBP6 RBFA RBM12 RBM18 RBM26 RBM42 RBM7 RBM8A RBMS2 RBMX2 RBP1 RBP7 RCAN3 RCBTB2 RCC2 RCHY1 RCSD1 RDX REEP3 RELT RERE RETN RETREG2 RETREG3 REV3L RFC1 RFNG RFXANK RGL1 RGS1 RGS10 RHBDD2 RHEB RHOB RHOBTB3 RHOC RHOH RHOT1 RICTOR RIPK2 RIT1 RLF RLIM RNASE1 RNASE2 RNASE6 RNF11 RNF139 RNF141 RNF144B RNF146 RNF168 RNF181 RNF19A RNF220 RNF6 RNF8 RNFT1 RNMT RO60 ROMO1 RP2 RPF1 RPF2 RPL10 RPL10A RPL14 RPL22 RPL23A RPL26 RPL30 RPL36A RPL4 RPL5 RPL6 RPL7A RPN1 RPS10 RPS23 RPS27A RPS27L RPS3 RPS4X RPS4Y1 RPS6KA2 RPS6KA3 RPS7 RRN3 RRP1 RRP12 RRP1B RSBN1 RSF1 RSRP1 RTCA RTL8A RUNX1 RXRA RYBP S100A11 S100A12 S100A6 S100A8 S100A9 S100P S1PR4 SAC3D1 SAMD8 SAMD9 SAMD9L SAP30 SAR1A SAR1B SAV1 SCARB1 SCD SCFD1 SCGB1A1 SCYL2 SDC3 SDCBP SDE2 SDF2L1 SDHAF3 SDSL SEC23A SEC23B SEC23IP SEC24A SEC24D SEC61G SEH1L SEL1L SEL1L3 SELENOF SELENOK SELENON SELENOP SELENOT SEMA4A SERGEF SERPINB2 SERPINB8 SERPINB9 SERPINF1 SERPING1 SERTAD1 SERTAD2 SESN1 SETD9 SETDB2 SF3B1 SF3B6 SFPQ SFT2D1 SFTPB SFTPC SFXN4 SGPP1 SH3BGRL3 SH3BP5 SH3PXD2B SH3TC1 SHISA5 SHKBP1 SHOC2 SIAH1 SIAH2 SIGIRR SIGLEC1 SIGLEC10 SIGLEC14 SIGMAR1 SIRT1 SKAP2 SKIL SKP1 SLAMF8 SLC12A6 SLC12A7 SLC16A3 SLC16A6 SLC18B1 SLC1A3 SLC25A19 SLC25A24 SLC25A26 SLC25A37 SLC25A40 SLC25A5 SLC25A6 SLC27A1 SLC27A3 SLC29A1 SLC29A3 SLC2A3 SLC2A8 SLC30A1 SLC31A2 SLC35C1 SLC35D2 SLC35E3 SLC35F5 SLC36A4 SLC37A2 SLC39A4 SLC3A2 SLC40A1 SLC43A2 SLC44A1 SLC66A3 SLC68A1 SLC6A6 SLC7A5 SLC7A7 SLCO2B1 SLFN11 SLFN5 SMAP2 SMARCA5 SMC5 SMCHD1 SMG1 SMG7 SMIM15 SMIM20 SMIM3 SMPDL3A SNAPC1 SNAPC5 SNCA SND1 SNRNP27 SNRPB2 SNRPD2 SNRPD3 SNRPG SNRPN SNTB1 SNX13 SNX2 SNX20 SNX29 SNX3 SNX5 SNX9 SOCS1 SOCS3 SOCS6 SORBS3 SOWAHC SOX4 SP3 SPAG9 SPARC SPART SPATA13 SPATS2L SPCS2 SPCS3 SPHK1 SPINT2 SPOCD1 SPOPL SPRED1 SPRY1 SPSB3 SPTLC2 SPTY2D1 SRA1 SRD5A3 SRGAP1 SRGAP2 SRGAP2B SRGN SRP19 SRP54 SRP9 SRSF1 SRSF3 SRSF7 SRSF8 SS18L2 SSB SSBP3 SSBP4 SSRP1 ST3GAL5 ST3GAL6 ST6GALNAC4 STAB1 STAM2 STARD3NL STARD4 STAT5A STEAP3 STK10 STK16 STK17A STK17B STK24 STK25 STK38L STK40 STRAP STT3B STX18 STXBP2 STYXL1 SUB1 SUCLA2 SUMF1 SUMF2 SUMO1 SUSD6 SUZ12 SVIP SYAP1 SYS1 TAF13 TAF7 TAF9 TAGAP TAGLN TANK TAOK1 TAP1 TARDBP TASOR TAX1BP1 TBC1D1 TBC1D14 TBC1D22A TBC1D23 TBC1D2B TBC1D7 TBK1 TBPL1 TCEAL9 TCF7L2 TCTN3 TDP2 TDRD3 TENT5A TET2 TEX261 TFAM TFDP1 TFDP2 TFEB TGFBI TGIF1 TGM2 THAP11 THAP2 THBD THBS1 TIAM1 TIGAR TIMM10 TIMM17A TIMM17B TIMM23 TIMM8B TIMP1 TIPARP TIPE2 TIPRL TK2 TKT TLE3 TLE4 TLE5 TLNRD1 TM2D3 TM9SF3 TMCC1 TMED2 TMED5 TMED7 TMEM101 TMEM109 TMEM123 TMEM126A TMEM128 TMEM14A TMEM150A TMEM167A TMEM170A TMEM170B TMEM176A TMEM176B TMEM18 TMEM203 TMEM218 TMEM220 TMEM242 TMEM255B TMEM33 TMEM37 TMEM38B TMEM41B TMEM42 TMEM50B TMF1 TMIGD3 TMT1A TMX1 TMX3 TNFAIP2 TNFAIP3 TNFRSF12A TNFRSF14 TNFRSF1B TNFRSF21 TNFSF12 TNIK TNNI2 TNS1 TOB1 TOM1 TOMM5 TOP2B TOR3A TP53 TP53I11 TPI1 TPMT TPST1 TRA2B TRABD TRAK1 TRAPPC2L TRAPPC6A TRAPPC8 TREM1 TREM2 TRIAP1 TRIB1 TRIM22 TRIM25 TRIM38 TRMT1 TRMT6 TRPC4AP TRPM7 TSC22D1 TSC22D2 TSC22D3 TSEN15 TSFM TSLIG1 TSPAN14 TSPAN15 TSPAN17 TSPAN3 TSPAN4 TSTD1 TTC14 TTC19 TTC39C TUBB4B TWSG1 TXNDC9 TXNIP TXNL4A TXNRD2 U2AF2 UAP1 UBA3 UBA5 UBA6 UBAP1 UBE2B UBE2D1 UBE2D3 UBE2D4 UBE2E3 UBE2J1 UBE2N UBE2V2 UBE4A UBR4 UBR5 UBXN2B UBXN6 UCHL5 UFM1 UNC50 UPP1 UQCC5 UQCC6 UQCRHL USF2 USP14 USP22 USP25 USP3 USP33 USP36 USP47 UTP11 VAMP5 VAMP7 VBP1 VCAN VEGFA VEGFB VIM VMO1 VMP1 VOPP1 VPS13C VPS26A VPS29 VPS37A VPS37B VPS51 VRK2 VTI1A VWA5A WARS1 WASF2 WBP1L WDFY3 WDR45B WDR77 WDR81 WIPI2 WSB1 XAF1 XBP1 XPA XPC XPO1 XPOT XRCC4 XRN1 XRN2 YBEY YBX3 YDJC YIPF6 YME1L1 YPEL2 YPEL3 YPEL5 YRDC YTHDF3 YWHAE YWHAZ ZBED1 ZBTB1 ZBTB16 ZBTB20 ZBTB38 ZBTB4 ZBTB43 ZC3H12A ZCCHC10 ZCCHC7 ZDHHC20 ZDHHC24 ZDHHC6 ZDHHC7 ZEB2 ZFAND2A ZFAND5 ZFAND6 ZFC3H1 ZFP36 ZFP36L1 ZFP36L2 ZFYVE16 ZFYVE21 ZMPSTE24 ZMYM2 ZMYND8 ZNF207 ZNF267 ZNF292 ZNF32 ZNF385A ZNF518A ZNF524 ZNF562 ZNF581 ZNF593 ZNF638 ZNF800 ZNF90 ZNHIT3 ZRANB2 ZSWIM6

Column: Table_1.xlsx-Monocyte_Dendritic_IPFvSSC-Unnamed_0
Caption: Click here for additional data file
Genes (1223): ABHD12 ABHD13 ABI3 ACADM ACAT1 ACER3 ACP5 ACSL4 ACTR2 ACYP2 ADA2 ADAM10 ADAMTSL4 ADAP2 ADD3 ADGRE2 AFTPH AGFG1 AGPS AGTPBP1 AHCTF1 AHI1 AHSA1 AKIRIN1 AKR1A1 AKR7A2 ALCAM ALDH1A1 ALDOA AMPD2 ANAPC15 ANKRD37 ANKRD44 ANO6 ANPEP ANTXR2 ANXA4 ANXA6 AP1G1 AP1S1 AP1S2 AP3B1 APAF1 APC APOBEC3A APOBEC3C APOBR APOC1 APOE AQP9 ARAF ARAP1 ARAP2 ARF3 ARFGEF1 ARGLU1 ARHGAP24 ARHGEF2 ARHGEF6 ARID4A ARID5B ARL2 ARL4C ARL5B ARMCX6 ARRDC3 ASH1L ASXL2 ATF3 ATG101 ATM ATOX1 ATP11A ATP11B ATP13A3 ATP1B1 ATP5ME ATP5MF ATP5PD ATP5PF ATP6V1A ATRX AUP1 AVPI1 B3GAT3 B3GNT2 BABAM2 BACH1 BANF1 BAZ1B BAZ2B BCAT1 BCL2A1 BCLAF1 BIRC2 BIRC6 BLTP1 BNIP2 BOLA3 BPTF BRAF BRD10 BRI3 BRWD1 BST2 BTBD7 BTG2 BUB3 BZW1 BZW2 C1GALT1 C1QBP C1orf54 C9orf72 CAB39 CALM3 CAND1 CAPN2 CAST CAT CBL CBR1 CBX6 CCDC107 CCDC32 CCDC47 CCDC69 CCDC88A CCL18 CCL3 CCL3L1 CCNH CCNL1 CCNT1 CCNY CCPG1 CCR1 CCSER2 CCT2 CCT4 CCT5 CCT7 CD14 CD300E CD300LF CD302 CD36 CD40 CD44 CD46 CD55 CD63 CD69 CD72 CD81 CD84 CD93 CDA CDC27 CDC42EP3 CDC5L CDK13 CDK2AP2 CDK4 CDKN1A CDKN1B CEBPD CEBPG CEP170 CEP350 CFP CHCHD1 CHCHD3 CHD1 CHD9 CHID1 CHML CLDND1 CLEC11A CLIP1 CLIP4 CLK1 CLPP CMTM6 CNDP2 CNTRL COA1 COA4 COA6 COMMD1 COMMD10 COMMD9 COP1 COPB1 COPB2 COPRS COPS2 COX20 COX5A COX7A2L CPEB4 CPSF2 CRADD CRBN CREB1 CREB5 CREBBP CRIP1 CSF2RB CSF3R CSGALNACT2 CSNK2B CSRNP1 CTSH CTSS CUL5 CUX1 CXCL10 CXCL2 CXCL3 CXCL8 CXCR4 CYB561D2 CYB5R4 CYBC1 CYCS CYP1B1 CYSTM1 CYTH2 CYTH4 DARS1 DAZAP1 DAZAP2 DCP1A DCTPP1 DCXR DDA1 DDB1 DDHD1 DDX17 DDX39B DDX3X DDX3Y DDX5 DDX6 DDX60L DENND10 DENND3 DENND4A DENR DESI1 DHRSX DIAPH2 DMXL1 DMXL2 DNAJB1 DNAJB14 DNAJC1 DNAJC15 DNM2 DNPEP DNPH1 DNTTIP2 DOCK10 DOCK11 DOCK4 DOCK8 DOK3 DPYD DR1 DRAP1 DSC2 DSE DST DTNBP1 DUSP2 DUSP4 DUSP5 DUSP6 DYRK1A EBNA1BP2 EBP EBPL EDEM3 EEIG2 EFCAB14 EGR1 EHD1 EI24 EIF1AY EIF1B EIF2AK1 EIF2AK2 EIF4B EIF4EBP2 EIF4G2 EIF5 EMB EMG1 EMILIN2 ENPP4 EPAS1 EPB41L3 EPS15 ERBIN EREG ERICH1 ERLEC1 ERRFI1 ETF1 ETFRF1 ETHE1 ETS2 ETV3 EVI2B EXOC5 EXOSC1 FABP4 FABP5 FAM107B FAM174C FAM204A FAM20A FAM91A1 FAR1 FBP1 FBXL5 FBXO11 FBXW5 FCGR1A FCHO2 FGD2 FGD4 FKBP4 FLOT2 FLT1 FN1 FNDC3A FOLR3 FOS FOSB FOXN2 FRYL FUNDC2 FUOM G3BP2 GAB2 GABARAPL1 GALK1 GAPT GAPVD1 GAS7 GASK1B GBP2 GCC2 GCH1 GCHFR GCLM GDE1 GFOD1 GFUS GGA1 GGA2 GGCT GIMAP2 GIT2 GK5 GLA GLG1 GLIPR1 GLRX2 GM2A GMPR2 GNAQ GNG2 GNG5 GOLM2 GORASP2 GPAT3 GPATCH2L GPBP1 GPCPD1 GPR132 GPR183 GPR65 GPRIN3 GPS1 GRK2 GRK3 GSDMD GSN GSPT1 GTF2F2 GTF2H1 GTF3A GTF3C6 H1-10 HACD4 HADHA HAPSTR1 HBB HBEGF HDAC2 HEBP2 HECTD1 HELZ HERPUD1 HES1 HES4 HIF1A HIPK1 HIPK3 HLA-A HLA-B HLA-C HLA-DPB1 HLA-DQA1 HLA-DQA2 HLA-DRB5 HMGB2 HMOX1 HNRNPU HOOK3 HP1BP3 HSD17B11 HSD17B4 HSP90AA1 HSP90AB1 HSPA1A HSPA1B HSPA8 HSPB1 HSPD1 HSPE1 HSPH1 HTATSF1 HUWE1 ICAM2 ICAM3 IDH1 IDH2 IDS IER2 IFI27L2 IFI30 IFNAR1 IFNAR2 IFNGR1 IGF2R IKZF1 IL1B IL1R1 IL1R2 IL1RAP IL1RN IL27RA IL2RG IL3RA IL6ST IL7R ILF2 IMP3 IMP4 IMPDH2 INSIG1 INTS11 INTS6 IPMK IQSEC1 IRF1 IRF2BP2 IRF9 ISCA1 ISCA2 ISG20 ISG20L2 ISOC2 ITCH ITGA4 ITGAM ITGB1 ITPA ITPR2 ITPRID2 IVNS1ABP JAGN1 JAML JMJD1C JOSD2 JPT1 JUNB KAT6A KATNBL1 KCNE1 KCTD20 KDELR2 KDM6B KDM7A KDSR KIAA0232 KLF10 KLF13 KLF2 KLF7 KLF9 KLHL2 KMO KMT2C KRCC1 LAGE3 LAIR1 LAMP2 LBR LDLR LEPROT LGALS2 LGALS9 LGMN LILRA5 LILRB1 LILRB4 LIMK2 LITAF LMBRD1 LMNB1 LNPEP LONP2 LPAR6 LPCAT1 LPGAT1 LPIN1 LPL LRG1 LRP1 LRRC59 LRRK2 LSM1 LSM14A LTA4H LUC7L2 LY96 LYAR LYN LYRM2 LYST MACF1 MAEA MAF MALSU1 MALT1 MAN1A1 MAN2A1 MANF MAP2K2 MAP3K1 MAP3K13 MAP3K2 MAP3K20 MAP3K8 MAPK14 MAPK6 MAT2A MAX MAZ MBNL1 MBOAT7 MBP MCMBP MCUR1 MDH2 MDM4 MED13 MED13L MED30 MED8 MEF2C MEGF9 MESD METTL5 METTL9 MGAT4A MGST1 MGST3 MIA2 MICOS10 MICU2 MIDEAS MIDN MIF MIMS1 MIS18BP1 MITD1 MKLN1 MKNK1 MLEC MMGT1 MMP19 MNDA MOB1A MOB3A MOB3B MORC3 MOSPD2 MPEG1 MPLKIP MPV17 MRC1 MRPL12 MRPL15 MRPL18 MRPL22 MRPL27 MRPL3 MRPL32 MRPL34 MRPL36 MRPL37 MRPL4 MRPL40 MRPL43 MRPL51 MRPL52 MRPL54 MRPS12 MRPS14 MRPS16 MRPS18B MRPS22 MRPS23 MRPS7 MSL3 MSRB2 MT-ND4L MT-ND5 MT1E MT1F MT1X MT2A MTCH2 MTHFD2L MTMR6 MX2 MXD1 MYCBP2 MYDGF MYG1 MYL6 MYLIP MYO1F MYO1G MYO5A MYO9B MZT2A N4BP1 N4BP2 N4BP2L2 NAA10 NAAA NABP1 NAF1 NAIP NAMPT NANS NAXE NBEAL1 NBN NCOA3 NCOA7 NDUFA1 NDUFA12 NDUFA3 NDUFA8 NDUFAB1 NDUFAF2 NDUFS2 NDUFS5 NDUFS6 NEK7 NEU1 NF1 NFAM1 NFAT5 NFE2L2 NFKB2 NFKBID NFKBIZ NGLY1 NHLRC3 NIBAN2 NIN NIPBL NIPSNAP3A NIT2 NKG7 NKTR NLRP3 NME1 NME4 NOL7 NOP56 NOPCHAP1 NOTCH2 NPC2 NPEPPS NPL NPM3 NR3C1 NR4A2 NR4A3 NRDC NRIP1 NSD1 NT5C NTMT1 NUBP1 NUBP2 NUDT1 NUDT16 NUMB NUP58 NUP98 NUPR1 NUTF2 OGFRL1 OGT OLR1 OPA1 ORMDL2 OSBPL1A OSBPL8 OSER1 OSGEP OSM OST4 OSTM1 OTULINL OXSR1 P4HA1 PABPC1 PAK2 PANK3 PARP1 PARP14 PARP4 PAXX PBDC1 PCF11 PCM1 PCMTD1 PDE3B PDE4B PDE4D PDS5A PDXK PDZD8 PEA15 PECAM1 PEF1 PELI1 PES1 PFDN6 PFKFB3 PFN1 PHACTR1 PHACTR2 PHB1 PHF11 PHF20L1 PHF3 PHF5A PHIP PHKB PHLDA1 PHPT1 PHTF2 PHYH PICALM PID1 PIH1D1 PIK3AP1 PIM3 PJA2 PKIB PKP2 PLA2G7 PLAAT4 PLAC8 PLAUR PLEC PLEKHA2 PLIN2 PLSCR1 PLTP PLXDC2 PLXNB2 PLXNC1 PLXND1 PMVK PNPLA8 PNRC1 POLDIP2 POLR1F POLR1H POLR2H POLR2I POP5 POR PPA1 PPFIA1 PPIF PPIP5K2 PPM1M PPP1CB PPP1R15B PPP1R3B PPP3CA PPP3R1 PPP4R3A PPP4R3B PPP6R3 PRDM1 PRKAR1A PRKDC PRMT2 PRMT9 PRPF38A PRPF6 PSMB4 PSMB8 PSMB9 PSMC3 PSMC4 PSMD2 PSMD3 PSMD4 PSME2 PSME3IP1 PSPC1 PSTPIP1 PTAFR PTBP3 PTGER2 PTGES2 PTGS2 PTMS PTP4A2 PTPN11 PTPN12 PTPRC PTPRE PTRH1 PURB PWP1 PXK QKI QPCT RAB13 RAB21 RAB3GAP1 RAB5C RAB9A RABIF RAD21 RALA RALB RALGAPA1 RAMAC RAN RANBP2 RANBP9 RAP1GDS1 RAP2B RASA2 RASGRP2 RASSF2 RASSF5 RB1 RB1CC1 RBL2 RBM22 RBM42 RBM47 RECQL REEP5 RELT RER1 RESF1 RFTN1 RGS10 RGS18 RHOB RHOT1 RIF1 RIOK3 RLF RLIM RNASE1 RNF114 RNF115 RNF139 RNF168 RNF181 RNF19A RNF19B RNF24 RPL17 RPL7L1 RPS26 RPS4Y1 RRAGC RREB1 RSL24D1 RSRP1 RTL8C RTN3 RUNX1 RYBP S100A10 S100B S1PR4 SAMD8 SAMD9 SAMSN1 SBF2 SCGB1A1 SCGB3A1 SCP2 SCPEP1 SCYL2 SDF2L1 SEC11C SEC22B SEC23A SEC61A1 SECTM1 SELENOP SELENOS SELL SELPLG SEMA6B SENP6 SEPHS2 SERINC1 SERINC3 SERPINB2 SERPINB9 SERTAD2 SESN1 SETD2 SETDB2 SETX SF3B1 SFTPA1 SFTPA2 SFTPB SFTPC SGK1 SGK3 SGMS1 SGTA SH3BP2 SH3KBP1 SHOC2 SIGLEC10 SIGLEC9 SIPA1L1 SIRT1 SKIC3 SKIL SLAMF8 SLC12A6 SLC12A9 SLC16A6 SLC25A19 SLC25A24 SLC25A33 SLC2A3 SLC30A7 SLC31A2 SLC35B1 SLC36A4 SLC39A3 SLC39A6 SLC39A8 SLC40A1 SLC44A1 SLC4A7 SLC52A2 SLC66A2 SLC71A2 SLCO4A1 SLIRP SLK SLPI SLX9 SMARCA5 SMC4 SMC5 SMCHD1 SMIM12 SMIM14 SMIM3 SNAPC1 SNAPIN SNRK SNRPA1 SNRPB2 SNRPD1 SNX14 SNX20 SOCS1 SOD1 SOD2 SORL1 SORT1 SP3 SPAG7 SPAG9 SPATA13 SPATS2L SPEN SPN SPP1 SPRED1 SPSB3 SPTLC2 SPTY2D1 SQOR SRA1 SRGAP1 SRM SRSF6 SSH2 ST14 ST3GAL6 ST8SIA4 STAG2 STARD3NL STING1 STK10 STK17B STK24 STOML2 STXBP2 STXBP3 SUCLG2 SULT1A1 SUZ12 SWAP70 TAF15 TAGAP TAOK1 TAP1 TASOR TAX1BP1 TBC1D5 TBC1D7 TBK1 TBL1XR1 TCF4 TCF7L2 TCOF1 TDG TECR TENT2 TENT5A TET2 TGFBI TGFBR2 THAP2 THBD THBS1 THOC2 TIMCC TIMM10 TIMM13 TIMM17A TIMM8B TIPARP TLE3 TLE4 TLR4 TM9SF2 TM9SF3 TMBIM1 TMCC3 TMED3 TMEM11 TMEM123 TMEM147 TMEM167A TMEM176A TMEM176B TMEM258 TMF1 TMSB10 TMX2 TMX4 TNFAIP2 TNFAIP6 TNFAIP8 TNFRSF21 TNIP2 TNIP3 TNRC6B TOB2 TOP2B TOR2A TPM1 TPP2 TRA2A TRABD TREM2 TRIM22 TRIM33 TRIM38 TRIM56 TRIM69 TRIM8 TRIP11 TRIP12 TRMT10C TRMT112 TRNAU1AP TSC22D1 TSC22D2 TSN TSPYL1 TSR3 TTC19 TTC3 TUBA1B TUBA1C TUBB TUBGCP2 TXN TXN2 TXNDC17 TXNDC9 TXNL4A TYW3 UBAC2 UBALD2 UBC UBE2F UBE2H UBE2L3 UBE2L6 UBE2W UBE2Z UBE3A UBE4A UBR4 UBR5 UCHL3 UCP2 UNC119 UPF3A UQCR10 UROD USP10 USP3 USP32 USP34 USP47 USP48 USP8 USP9X UTRN VAMP5 VAMP7 VAMP8 VCAN VEGFA VEZF1 VMO1 VMP1 VPS13C VPS41 VRK2 WAPL WARS1 WASF2 WBP11 WBP2 WDFY2 WDR45B WIPI1 WIPI2 WSB1 XAF1 XPO6 XRN1 XRN2 YIF1A YKT6 YTHDF3 ZBTB1 ZBTB35 ZDHHC20 ZEB2 ZFAND1 ZFAND2A ZFC3H1 ZFP36L1 ZFP36L2 ZFP91 ZFYVE16 ZMIZ1 ZMYM2 ZMYM4 ZNF106 ZNF148 ZNF267 ZNF451 ZNF518A ZNF581 ZNF638 ZNF800 ZNF90 ZNRD2 ZSWIM6 ZYX

Column: Table_1.xlsx-Mast_IPFvSSC-Unnamed_0
Caption: Click here for additional data file
Genes (1428): A1BG ABCE1 ABHD14A ABI1 ABRACL ACAA1 ACADM ACADVL ACAP1 ACOT7 ACP5 ACSL4 ACTB ACTG1 ACTR2 ACTR3 ADH5 ADI1 ADIPOR1 ADRB2 ADRM1 AGPS AHI1 AHNAK AHR AIF1 AIMP1 AK6 AKAP13 AKIRIN2 AKR1B1 ALAS1 ALDH1A1 ALG13 ALG5 ALOX5AP ALS2 AMD1 ANAPC11 ANAPC16 ANKRD11 ANKRD28 ANKRD44 ANP32A ANP32B ANP32E ANTKMT ANXA1 ANXA11 ANXA2 ANXA5 AP1S3 AP2M1 AP2S1 AP3S1 APLP2 APMAP APOBEC3C APOC1 APOE AREG ARF1 ARF4 ARGLU1 ARHGAP18 ARHGEF6 ARID1B ARID4A ARID5A ARL2BP ARL4A ARL6IP1 ARL6IP5 ARLN ARMCX3 ARMCX6 ARMH1 ARPC1B ARPC2 ARPC3 ARPC4 ARPC5 ARPP19 ARRB2 ASAH1 ASH1L ATF4 ATG5 ATOX1 ATP1A1 ATP1B1 ATP1B3 ATP5F1B ATP5F1C ATP5F1D ATP5F1E ATP5IF1 ATP5MC2 ATP5MC3 ATP5ME ATP5MF ATP5MG ATP5MJ ATP5MK ATP5PF ATP5PO ATP6V0B ATP6V0D1 ATP6V0E1 ATP6V1F ATP6V1G1 ATRX ATXN10 AZIN1 B2M B4GALT1 BABAM1 BACH1 BAG1 BAX BAZ1A BBLN BCAP29 BCAP31 BCAS2 BCL11A BCL2A1 BCL7B BCLAF1 BDP1 BEX2 BHLHE40 BIRC2 BIRC3 BLOC1S1 BLOC1S2 BLVRA BLVRB BMP2K BNIP2 BRI3 BRK1 BSG BST2 BTBD10 BTF3 BTF3L4 BTG1 BTG2 BTG3 BTN3A2 BUD31 BZW1 C1QA C1QB C1orf56 C21orf91 C3AR1 C9orf78 CALCOCO2 CALM1 CALM2 CALR CAMLG CANX CAPG CAPZA1 CAPZA2 CARHSP1 CAST CATSPER1 CAVIN2 CCDC107 CCDC12 CCDC124 CCDC47 CCDC69 CCDC88A CCL18 CCL4 CCL4L2 CCNC CCNG1 CCNH CCNI CCNL1 CCT3 CCT5 CCT6A CCT8 CD164 CD22 CD37 CD44 CD46 CD47 CD48 CD52 CD53 CD55 CD63 CD68 CD69 CD74 CD81 CD82 CD83 CD9 CDC123 CDC26 CDC37 CDC42 CDC42EP3 CDC42SE1 CDC42SE2 CDC50A CDC5L CDIPT CDK4 CEBPB CELF1 CENPC CFAP97 CFL1 CHCHD10 CHCHD2 CHD1 CHD9 CHMP2A CHMP2B CHMP4A CHP1 CHST12 CIB1 CIRBP CISD2 CITED2 CKLF CKS2 CLDND1 CLEC2B CLIC1 CLK1 CLTA CLTB CLU CMAS CMC1 CMTM7 CNBP CNIH4 CNRIP1 COA3 COBLL1 COMMD1 COMMD3 COMT COPA COPE COPS6 COPS9 CORO1A COTL1 COX11 COX14 COX4I1 COX5A COX5B COX6A1 COX6B1 COX6C COX7A2 COX7B COX7C COX8A COXFA4 CPA3 CPEB4 CPM CREB1 CREB3 CREG1 CREM CRIP1 CRIPT CSDE1 CSNK1D CST3 CSTB CTSB CTSC CTSD CTSG CTSL CTSS CTSW CUTC CWC25 CXCL16 CXCL2 CXCR4 CYB5A CYB5B CYB5R3 CYB5R4 CYBA CYCS CYRIB CYSLTR1 DAP3 DAZAP2 DBI DCTN2 DDAH2 DDB1 DDIT4 DDRGK1 DDX1 DDX17 DDX18 DDX27 DDX3X DDX3Y DDX5 DECR1 DEGS1 DEK DEMA1 DERL2 DGCR6L DHRS4L2 DHRS7 DHX36 DNAJA1 DNAJB1 DNAJB14 DNAJB9 DNAJC15 DNAJC19 DNAJC2 DNAJC9 DOCK11 DPY30 DR1 DSTN DUSP1 DUSP10 DUSP2 DUSP23 DUSP6 DUT DYNC1H1 DYNLL1 DYNLRB1 DYNLT1 EBAG9 ECH1 ECHS1 EDEM2 EDF1 EEF1A1 EEF1B2 EEF1D EEF2 EFCAB14 EGR1 EIF1 EIF1AX EIF1AY EIF1B EIF2A EIF2AK2 EIF3A EIF3F EIF3G EIF3I EIF3K EIF3L EIF3M EIF4A2 EIF4B EIF4E EIF4E2 EIF4G2 EIF5 EIF5A EIF6 ELF1 ELL2 ELOB ELOF1 ELOVL5 EMC3 EMD EMILIN2 EMP3 ENO1 ENY2 EPAS1 EPRS1 ERCC1 ERH ERP29 ERP44 ESD ESYT1 ETFA ETFB ETFRF1 EVI2A EVI2B EXOSC8 EZR FAAP20 FABP4 FABP5 FAIM FAM107B FAM50A FAM53C FAU FBP1 FBXL15 FBXO34 FBXO7 FCER1A FCER1G FCGRT FDX1 FER FHL1 FHL3 FIBP FKBP1A FKBP2 FKBP5 FNBP1 FNBP4 FNIP1 FOS FOSB FOXO3 FOXP1 FTH1 FUNDC2 FXYD5 G3BP1 G3BP2 GABPB1 GADD45A GADD45B GADD45GIP1 GALC GALNT3 GAPDH GATA2 GCC2 GCHFR GDI2 GET3 GGCT GGNBP2 GLRX GLRX3 GLUD1 GLUL GMFG GNA15 GNAI2 GNAI3 GNAS GNG5 GNPTAB GOLGA4 GOLGB1 GOLPH3 GPAT3 GPATCH8 GPR183 GPR34 GPR65 GPX4 GRB2 GRN GRPEL1 GSDMD GSN GSTK1 GSTM3 GSTO1 GSTP1 GTF2A2 GTF2B GTF3C6 GUK1 GUSB GYPC H2AJ H2AZ1 H2AZ2 H3-3A H3-3B HAVCR2 HBP1 HCST HDC HERPUD1 HES1 HEXB HIF1A HIGD2A HINT1 HLA-A HLA-B HLA-C HLA-DPA1 HLA-DPB1 HLA-DRA HLA-DRB1 HLA-DRB5 HLA-E HMGB1 HMGB2 HMGN2 HMGN3 HNRNPA0 HNRNPA1 HNRNPA2B1 HNRNPA3 HNRNPC HNRNPDL HNRNPH2 HNRNPR HNRNPU HP1BP3 HPGD HPGDS HSBP1 HSD17B11 HSD17B12 HSP90AA1 HSP90AB1 HSP90B1 HSPA5 HSPA8 HSPB1 HSPD1 HSPH1 HYI IAH1 ICAM1 ICAM3 ID2 IDH3B IDNK IDS IER2 IFI16 IFI27L2 IFI6 IFITM2 IFITM3 IFNAR1 IGBP1 IGFBP7 IK IKZF1 IL18 IL2RG IL33R ILF2 IMP4 INKA1 INSIG1 INTS6 IQGAP1 IQGAP2 IRF1 IRF2BP2 IRS2 ISG15 ITGAE ITM2B ITM2C ITSN2 JMJD1C JMJD6 JTB JUN JUNB JUND KDELR1 KDM6B KIDINS220 KIF5B KIT KLF6 KLRG1 KMT2E KPNA2 KRCC1 KRT19 KRTCAP2 KTN1 LAGE3 LAIR1 LAMP1 LAMTOR1 LAMTOR2 LAPTM4A LAPTM5 LAX1 LCP1 LDHA LDHB LEO1 LEPROTL1 LGALS1 LGALS3 LIMS1 LIPA LITAF LMBRD1 LMNA LMNB1 LMO4 LNPEP LPCAT2 LPXN LRMDA LRRFIP1 LSM1 LSM14A LSM2 LSM3 LSM4 LSM6 LTC4S LY6E LYL1 LYN LYZ MACROH2A1 MAF1 MAFF MAGOH MANF MAOB MAP1LC3B MAP3K8 MAPK6 MAPKAPK3 MAT2A MAT2B MATK MBD4 MBNL1 MBP MCFD2 MCL1 MDH1 MDH2 MEA1 MED10 MED21 METAP2 METTL15 METTL21A METTL26 MGST3 MICOS10 MIF MOB4 MORF4L1 MORF4L2 MPC1 MPC2 MPG MPP1 MRPL11 MRPL14 MRPL18 MRPL32 MRPL34 MRPL40 MRPL41 MRPL51 MRPL52 MRPL55 MRPL57 MRPS18B MRPS18C MRPS21 MRPS31 MRPS5 MRPS6 MS4A2 MSRB2 MT-ATP6 MT-CO1 MT-CO2 MT-CO3 MT-CYB MT-ND1 MT-ND2 MT-ND3 MT-ND4 MT-ND4L MT1F MT1X MT2A MTCH1 MTDH MTHFD2 MTIF3 MYADM MYDGF MYH9 MYL12A MYL12B MYL6 MYLIP MZT2B N4BP2L2 NAA10 NAA20 NAA50 NACA NAE1 NAGK NAMPT NAP1L1 NARS1 NAXE NBDY NCF4 NCKAP1L NCOR1 NDEL1 NDUFA1 NDUFA10 NDUFA12 NDUFB1 NDUFB11 NDUFB2 NDUFB3 NDUFB7 NDUFB9 NDUFC2 NDUFS3 NDUFS5 NDUFS6 NDUFV2 NECAP2 NEDD9 NENF NFE2L2 NFE2L3 NFIA NFKB1 NFKBIA NFKBIB NFKBIZ NFU1 NHP2 NHSL3 NICOL1 NKTR NMD3 NME3 NMT2 NOAZFP NOL7 NOP10 NOP53 NPC2 NPM1 NPM3 NQO2 NR1H2 NR4A1 NR4A2 NRBP1 NSA2 NSMCE1 NT5C NUB1 NUCB1 NUCB2 NUCLEOLIN NUDT14 NUS1 NUTF2 NXT1 OAT OAZ1 OCIAD2 ODC1 OLA1 ORMDL1 OS9 OST4 OXA1L OXR1 PABPC1 PABPC4 PACSIN2 PAFAH1B2 PAG1 PAK1 PARK7 PCF11 PCM1 PDCD4 PDCD5 PDCL3 PDHB PDIA3 PDIA4 PDIA6 PEBP1 PFN1 PGK1 PGLS PHACTR1 PHB1 PHF3 PHIP PHLDA1 PHPT1 PICALM PIH1D1 PIK3IP1 PIK3R1 PIM2 PIN4 PITHD1 PJA2 PKIG PKM PLAAT3 PLAUR PLEKHA2 PLGRKT PLIN2 PLP2 PLPBP PMF1 PMP22 PNISR PNKD PNMT PNPLA8 PNRC1 PNRC2 POLE3 POLR1F POLR2E POLR2L POLR3GL POLR3K POMP POP5 PPDPF PPIA PPIB PPIP5K2 PPM1G PPP1CA PPP1CB PPP1R10 PPP1R15A PPP1R18 PPP2R3C PPP4R2 PPP4R3A PPP4R3B PRDX1 PRDX5 PRDX6 PRELID1 PRKAR1A PRKCA PRKD3 PRKRA PRKX PRMT1 PRMT9 PRNP PROCR PRPF31 PRPF38B PRPS2 PRRC2C PSAP PSENEN PSMA1 PSMA2 PSMA3 PSMA4 PSMA7 PSMB1 PSMB10 PSMB3 PSMB5 PSMB6 PSMB7 PSMB8 PSMB9 PSMC2 PSMC3 PSMC5 PSMD11 PSMD13 PSMD14 PSMD6 PSMD7 PSME2 PSMG1 PSMG2 PTGES3 PTGS2 PTMA PTMS PTPN18 PTPN22 PTPN6 PTPRC PTRHD1 PUF60 PYCARD RAB11A RAB13 RAB18 RAB1A RAB27B RAB2A RAB37 RAB4A RAB5C RAB5IF RAB7A RABAC1 RAC1 RAC2 RACK1 RAN RANBP1 RANBP2 RAP1A RAP1B RARRES1 RARS1 RASGEF1B RASSF5 RBBP4 RBIS RBM22 RBM25 RBM3 RBM39 RBM7 RBMX RBX1 RCSD1 REEP5 REL REXO2 RFC1 RGCC RGS1 RGS10 RGS13 RGS2 RHBDD2 RHEB RHEX RHOA RHOBTB3 RHOG RHOH RILPL2 RNF114 RNF115 RNF13 RNF130 RNF139 RNF145 RNF149 RNH1 ROCK1 ROMO1 RPA3 RPAIN RPL10 RPL10A RPL11 RPL12 RPL13 RPL13A RPL14 RPL15 RPL17 RPL18 RPL18A RPL19 RPL21 RPL22 RPL22L1 RPL23 RPL23A RPL24 RPL26 RPL27 RPL27A RPL28 RPL29 RPL3 RPL30 RPL31 RPL32 RPL34 RPL35 RPL35A RPL36 RPL36A RPL36AL RPL37 RPL37A RPL38 RPL39 RPL4 RPL41 RPL5 RPL6 RPL7 RPL7A RPL7L1 RPL8 RPL9 RPLP0 RPLP1 RPLP2 RPN1 RPS10 RPS11 RPS12 RPS13 RPS14 RPS15 RPS15A RPS16 RPS17 RPS18 RPS19 RPS19BP1 RPS2 RPS20 RPS21 RPS23 RPS24 RPS25 RPS26 RPS27 RPS27A RPS27L RPS28 RPS29 RPS3 RPS3A RPS4X RPS4Y1 RPS5 RPS6 RPS6KA3 RPS6KA5 RPS7 RPS8 RPS9 RPSA RSBN1L RSL1D1 RSL24D1 RTCB RTF1 RTN4 RTRAF S100A10 S100A11 S100A4 S100A6 S100A9 SAMSN1 SAP18 SAP30BP SAR1A SARAF SAT1 SBDS SCAMP2 SCGB1A1 SCGB3A1 SCOC SDCBP SDF2L1 SDHB SDSL SEC11A SEC14L1 SEC22B SEC22C SEC31A SEC61B SEC61G SEC63 SECISBP2 SELENOH SELENOK SELENOM SELENOS SELENOT SELENOW SEM1 SEMA4A SEMA4D SEPHS2 SERBP1 SERF2 SERP1 SERPINB1 SERPINB6 SERTAD1 SET SF3B1 SF3B2 SFPQ SFTPC SGK1 SH3BGRL SH3BGRL3 SH3GLB1 SIL1 SKIL SKP1 SLBP SLC16A3 SLC18A2 SLC25A3 SLC25A36 SLC25A5 SLC25A6 SLC26A2 SLC2A3 SLC38A2 SLC45A3 SLC66A3 SLPI SLU7 SMARCA5 SMC4 SMCHD1 SMIM1 SMIM15 SMIM26 SMIM30 SMIM7 SMS SNAP23 SNF8 SNRPB SNRPD1 SNRPD2 SNRPE SNRPF SNX10 SNX17 SNX3 SNX5 SOCS3 SOD1 SOX4 SPAG16 SPAG7 SPART SPATS2L SPCS1 SPCS2 SPI1 SPINT2 SPOP SPSB3 SPTSSA SQSTM1 SRA1 SREK1IP1 SRGN SRI SRP14 SRP72 SRP9 SRRM1 SRSF1 SRSF3 SRSF5 SRSF7 SRSF8 SRSF9 SSR1 SSR3 SSR4 ST13 ST3GAL4 STAP1 STARD10 STAU1 STK17B STK4 STMN1 STMP1 STUB1 STX8 STXBP2 SUB1 SUCLG1 SUMO2 SUPT16H SUPT4H1 SVIP SYAP1 SYF2 SYTL2 SYTL3 TAF1D TAGLN2 TALDO1 TAOK3 TAPBP TBCA TBXAS1 TCEA1 TCEAL1 TCF25 TCP1 TDRD3 TENT5A TESC TESPA1 TFDP2 TGIF1 TGS1 THAP2 THYN1 TIMM17A TIMM17B TIMM8B TIMP1 TIMP3 TIPARP TKT TM2D3 TMA7 TMBIM6 TMED2 TMED7 TMED9 TMEM123 TMEM134 TMEM147 TMEM14A TMEM14C TMEM160 TMEM165 TMEM170A TMEM176A TMEM176B TMEM183A TMEM219 TMEM220 TMEM230 TMEM233 TMEM256 TMEM273 TMEM38B TMEM44 TMEM50B TMEM59 TMEM60 TMEM87A TMEM91 TMOD1 TMSB10 TMSB4X TMX4 TNFAIP3 TNFAIP8 TNFRSF18 TNFRSF4 TNFSF10 TNIK TOB1 TOMM7 TOPORS TPI1 TPM1 TPM3 TPM4 TPRKB TPSAB1 TPSB2 TPSD1 TPSG1 TPST2 TPT1 TRABD TRAF3IP3 TRAPPC2B TRAPPC2L TRAPPC3 TRAPPC6A TRIR TRMT112 TSC22D1 TSC22D3 TSEN34 TSEN54 TSG101 TSPO TSPYL2 TSSC4 TSTD1 TTC14 TTC39B TTI1 TUBA1A TUBA1B TUBB TUBB4B TUFM TWF2 TXN TXNDC12 TXNDC17 TXNIP TXNL4A TYMP TYROBP UBA52 UBA7 UBB UBC UBE2D3 UBE2E3 UBE2L3 UBL5 UBXN4 UCP2 UFC1 UFD1 UFM1 UMPS UQCR10 UQCR11 UQCRB UQCRC1 UQCRH UQCRQ USP15 USP48 USP8 UXT VAMP2 VAMP5 VAMP8 VAPA VASP VAV1 VDAC1 VDAC2 VEGFA VIM VKORC1 VMA21 VMP1 VPS13C VPS28 VPS29 VPS35 VPS4B VTI1B VWA5A WASHC3 WDR1 WDR33 WDR45 WDR45B WDR83OS WIPF1 WNK3 WSB1 XBP1 XRCC5 YBX1 YME1L1 YPEL5 YTHDF2 YWHAH YWHAZ YY1 ZBTB16 ZBTB20 ZBTB32 ZC3H13 ZC3H15 ZC3HAV1 ZCCHC17 ZEB2 ZFAND5 ZFP36 ZFP36L2 ZFR ZNF207 ZNF331 ZNF394 ZNF445 ZNF622 ZNHIT3 ZRANB2 ZSWIM4
